Paper: PMC9614538
Source: Rummagene, which extracts columns of genes from supplementary tables. Genes are given as human symbols even where the study used another organism, and not in the table's order.

Column: 2021_280147_WU_TAB4S_SUPP.xlsx-SE_PR_PPARa_cutag-Table_S4_Super-enhancer_associated_PPARα_and_PML-RARα_target_genes
Genes (231): DOCK8 ZBTB16 INSR PPARG ATG16L1 USP48 SPIDR PREX1 RRBP1 S100P RXRA RFFL SLC43A2 PIWIL4 DENND10 ELF1 PRKCB CASP8 KANSL1 TNRC18 B3GNT5 MORN3 KPNA6 RILPL2 MICAL2 PACSIN2 MSMB SLC20A1 RARA DOP1B MYB TESC MKNK1 MILR1 ANKRD13D CSF1R SLC23A1 GCNT1 WDR45B DGCR2 SLC35F2 RFX8 PARL AKNA TNFAIP8 PPCDC PLXND1 AFF1 SCAMP4 RREB1 B3GNT2 SRGN PHF19 FOSL1 MAP3K8 PXK PLD1 AMD1 HDC CCND3 CCDC97 CCDC12 STAB1 LMO2 ETV6 LRRFIP1 SH3KBP1 NT5C2 ARHGAP25 SP1 CIRBP CHSY1 INPP5D CEBPA JADE2 LRRC8C HGF SORL1 PYGB NCK2 PSMA6 PML DENND3 ATG16L2 CXXC5 IQGAP2 PLIN2 CTSH RAB10 SECISBP2 CARD8 JARID2 ANXA11 ADGRG3 MCFD2 FOXN3 CCDC88C PSMB7 TBC1D14 SPMIP3 JADE1 TM7SF3 RANBP9 GNAQ SUCNR1 MYH9 TGFBR2 LITAF ZNF592 P2RY2 CAP1 HK2 PIKFYVE PIK3R1 LYN ST3GAL1 COL23A1 FOS MYC SERPINB1 MARK2 THRAP3 MBP SUSD2 ARID3A PNP ZSCAN25 PRAM1 RETN SYCE2 CLTC CRYBG1 PLEKHO2 GAS7 MBNL1 ASXL1 SUSD1 TAOK3 ST3GAL2 EED CELF2 FAM78A PTK2B DNAJB12 FNDC3B ATP2B4 CUX1 CMTM7 GAB2 PLAC8 MXRA7 RAF1 SIK3 BCL2 PHC3 MLLT1 PKIG NTNG2 FLT3 ACTN1 CCND2 IFNGR2 MRPL33 OSBPL5 TRIM8 LASP1 DBP FKRP SH3BGRL3 NFE2 TP53BP2 MXD1 ZNRF1 CAT PTPN12 MRC2 THEMIS2 SH2B3 CCM2 NUCB2 PLCG2 KLF13 ATP8B4 PDLIM7 SLC39A11 ABR ABCC1 PISD USP32 PTGES3 ACTN4 UNC13D JMJD1C RCSD1 LYST DYRK1A STK40 PTP4A2 ZC3H4 NOCT RNF19B SLC9A1 NLRC5 CFLAR STK10 RILP HNRNPC PTPRJ IKZF1 ARHGAP18 ARHGAP1 CMIP RALGDS RASSF2 XBP1 BAZ2A FRY ZNF609 RUNX2 ST3GAL4 E2F3 ZFP36L2 SPTBN1 DBI KLLN TARP ELF4 PRRC2B LARP1 MKNK2 RAB27A
